Paper: PMC10933316
Gene lists read by software from the paper's tables and supplementary files (Rummagene). Names were converted to human gene symbols, whatever the organism studied; row order is not kept.

Column: 44319_2024_83_MOESM5_ESM.xlsx-Pramel7WT_Total-Entry_name_1
Genes (1174): EIF3H MCAM RBM22 DRG2 HNRNPC NUP93 NOP2 TIMM50 ELOC SRSF4 EPHA2 TPM4 ERH TIMM8B UFD1 GNA13 ZPR1 GSTM1 NAA15 RAB18 QDPR PGK1 TPR WDTC1 GNL1 PRPS1 CPSF6 CRK RCL1 ETFA DUS3L LMNB1 KIAA1217 SMC3 PARP1 SUPT6H PPP4C EED NUCB1 NFYC YIPF5 SRSF1 DDB1 GFM1 CENPV CSN3 USO1 PREB ZNF12 MCMBP PRDX3 EIF3D SUZ12 UQCRC1 AP3B1 SEC13 PLCB3 SNX18 RAB2A FAF2 MLEC PDS5B ABCE1 NME2 XPO5 BUD31 DHX9 ATP6V1D G3BP2 ASH2L U2SURP SRSF7 CWF19L1 PUM1 KIF23 WDHD1 HNRNPU CAPZB HADHA RPL14 CPSF1 PPIG DDX20 MT-CO2 PTCD3 SFXN1 ORC1 PTGFRN TBCB SDE2 MFGE8 GINS4 IDH3A PRPF19 MECR NUP98 SET ABCD2 PPIB CUL1 WRAP53 NPC2 PFDN6 HMGB2 RRP7A LMAN2 ACADS KTN1 DHX29 CPT1A PARK7 LTV1 COPS4 TKT FAF1 TEX10 SMC4 HAT1 MT-CYB GNAI3 LAMC1 POLR2C GNPNAT1 OXSR1 TNPO1 ANLN NIP7 IPO5 PDIA6 TRIP10 NVL ASAH1 CPSF3 MAZ MCCC1 SAFB SRP14 ACSF2 AKAP1 IPO4 LZIC ECH1 RPP30 ALYREF CAND1 POGZ BAZ2A TMED2 SNX5 NLE1 RCOR1 UBA6 AATF WDR75 HINT2 STIP1 DNM1L CSDE1 CUL4B PSMD9 EIF3C RBBP4 AGO2 CALR CAB39 EIF3I DRG1 HCFC1 ITPA SRSF2 MANF UBE2O GNS NUDT16L1 UCK2 MYO1C PEBP1 NASP EEF1D XRCC5 KYAT3 ARPC5 NMD3 MORC3 ELAVL1 PKN2 NGDN NUBP1 HNRNPL ACTN4 MYL6B RNPS1 TYRP1 GPD2 FMR1 DDX49 NCKAP1 GAR1 CHERP TRIM28 DDX18 PDCD11 SFPQ CTDP1 CASP3 AURKA MCM6 PNPT1 RBX1 FKBP8 NHP2 AGPS PRDX2 WDR43 TSFM CUL3 GPD1L HDGF LAMP1 POLDIP3 UCHL5 SPAG7 SCP2 TIMM44 LDHB LSM4 WBP11 ATRX IDI1 CAP1 PPIL1 MOV10 HNRNPM PSME2 RBIS CLU CWC27 PAF1 COIL IPO7 GLDC LGMN VCL DHCR7 CDC23 ANXA7 LDHA TCEA1 RFC2 NMT1 CNOT8 RTCA COQ3 RFC4 STT3B XPO1 GANAB SSRP1 DDX47 ACY1 NUP88 TFPI TRNT1 CPT1C SOX2 LYAR COPG2 ACOT7 RTCB STX12 PDK1 CTBP2 NUTF2 SYNC PIN4 ESYT1 NUP37 RBPJ SF3A3 LMNA SLTM COPB2 GLRX3 GPA33 GRWD1 LSM3 DDX5 RAN DLD CYCS FLNB NAF1 TMED9 CKAP4 BTF3 UBR7 ILF3 WDR5 UBFD1 BCCIP IMPA2 SRRM1 TOMM34 RAB1B MCM3 SUPT5H CPSF2 FUBP1 MREG RBM28 TNPO3 MTDH CBX1 LEO1 TRAP1 UQCRC2 ERP44 PTGR1 UBE2S PNO1 NFYA TXLNG WDR3 PRDX5 LDLR AURKB GTF2I SRSF6 DDX54 DDX56 TPRKB STMN2 MATR3 ALDOA UBA3 NOL9 CSNK2B SGPL1 SART3 RBM39 CIAO1 CNN3 DDX42 QKI GMPPA NSUN2 DKC1 ACAD9 UCHL3 ATXN10 UTF1 UHRF1 OLA1 SNX12 MTMR7 ENAH PTPA SETD3 RBM25 KIF4A TLN1 STRAP GCN1 THOC5 NUP50 UQCRB BAZ1B RAB6A CNDP2 PABPN1 XRN2 ACADM UTP15 DDAH1 EIF2D SNW1 TRAPPC14 FOLR1 DCLK2 NUDC NOL6 PAK2 ZFP57 RRAS2 TIPRL ANXA11 ALDH18A1 NUFIP2 NUP62 SBNO1 PPIH SNX3 COX5B GTPBP4 PRPF31 RAC1 NSDHL TXNL1 LSM2 DDX51 DDX1 NAMPT VPS29 INTS5 CDCA2 NQO1 RHOA PPM1B HNRNPD CSTF3 HUWE1 EEF2 CSRP1 POLR1D ERO1A NAA40 VDAC1 BAG3 SNRPD2 UBE2N ACACA DHX15 ARCN1 SP1 PSME4 CCT6A NOL10 LASP1 KIF2C UTP6 LSM6 MCM2 PUS7 IGFBP2 SKIC8 GLOD4 TWF2 CCNB1 PWP1 WDR82 PTBP3 G3BP1 FEN1 OTUB1 GLYR1 ICAM1 DPPA4 PSMD7 RAB5A NONO BASP1 PTH2 AGFG1 UFC1 LAS1L MSI2 GLRX5 RENBP AIFM1 MESD PPID SF3B3 STRBP CAPG NAT10 AACS TWF1 IL3RA TRIM71 LSG1 PISD AP2A2 SUMF2 PPP1CA LIMA1 GRB2 PTBP1 FDPS PELP1 HK2 CTCF PPIA ALDH2 UBTF COPS7A UBE2K ABCF2 HDDC2 CHAF1A NAA50 UBE2M HSD17B10 GSK3A RBM26 ZYX MYEF2 PSMD5 RYBP CD81 EHD4 PEPD CLIC1 PPP5C AIMP2 KDM1A SMC2 DFFA EMC2 TPT1 PUM3 TFRC VAMP2 MYOF RBM42 VAT1 UBR5 DIS3 TPM1 PSMD4 CBX5 BCAM SRRM2 EHD1 MAK16 UBXN4 KPNB1 ACTN1 TRA2B TAF7 CDCA5 PSIP1 PAFAH1B1 INTS11 SSBP1 BTAF1 P4HB TOE1 U2AF1 FSCN1 PSMD2 AAAS PPM1G HJURP HDAC6 EIF2A CRKL HMGB1 GCSH WIPI2 ILK PGM1 RCN1 BAG6 GRB10 CTH TSR1 COX5A PBDC1 ACOT8 DDOST PCBP3 CDC37 UBE2C NISCH NUP43 GAA TSEN34 SRP54 ITGAM EDF1 TRMT1 NXF1 ERF RBM17 RRP1 SGSM2 MBD3 VDAC2 ARPC2 MAP2 SRSF5 PRDX4 MYH9 ZFR EMB THOP1 PPIF MTAP PABPC1 PMPCB TMOD3 SON RALA WAPL PSPC1 SMAP1 UTP18 NOSIP PCBP1 HDHD2 RPF2 CCN6 RFC3 ANXA5 MYG1 PLRG1 RACK1 BCAT2 EEF1A1 GSTA4 ACAT1 SMU1 AKAP8 AIMP1 SDHB MSTO1 TPD52L2 MTMR9 USP9X NEDD4 U2AF2 BOP1 IMP4 ATXN2 NOP14 SSU72 FBXO2 EIF3B FLNA ZNRD2 BUB3 SIN3A DCTN1 ERP29 CNN2 SURF6 AMT PAWR LBR SRP68 NAA30 TSLIG1 NOP16 RFC5 TBCA ATP5PO PGP MCM7 OTUD4 SNX2 ACAA1 CCS RIOX2 ACTN3 DDX24 PGAM1 EIF3E FABP5 RSRC2 BID FIS1 EMD YAP1 UTP4 MCM4 GCAT NOL11 PSMD8 AHCTF1 SRRT ARMC1 REEP5 STUB1 EIF1 TIAL1 RRBP1 RBM3 SAAL1 UPP1 MTCH2 CUL5 CTU2 FXR1 PEX19 UBA1 NOL8 GGA2 NOP56 CLIC4 HYOU1 ATP5PF UBE4B LMAN1 PHB1 NELFA COPE RTF1 UBAP2 UBE2Z GRN DEGS1 PTMS ENSA RALY INPP5D BUB1B HDAC2 LSM12 KDM3A POLR2A PLK1 NOMO1 SALL4 MTREX WDR12 RIOK2 XTBD1 STAT3 PGM3 THOC2 KIF22 CBR1 PSME3IP1 LARP4 RAB14 PML GNA11 MPHOSPH10 ISYNA1 POLR2B CSE1L SKP1 RBM7 COPS6 TSN MACF1 LRWD1 NOLC1 WBP2 VBP1 KDM5B CNOT1 TXLNA CHEK1 SDHA PREP POLR1C ANXA6 KIF5B G6PD GABPA DHFR XPOT DAZL FRG1 GAB1 SLIRP UPF1 CNPY2 COPS5 WDR33 EBNA1BP2 TJP2 DDX21 PRDX6 CLPP GLIPR2 EWSR1 VDAC3 UBXN7 GNAI2 RIDA CDC42 GIT1 ERMP1 UBQLN2 MCAT TOMM22 PPP1R12A GPN1 RBBP5 IMPA1 HINT1 PPP4R2 TUFM KIFC1 RRM1 PARP2 RBM14 TXNRD1 NIT2 KCMF1 EIF3F PPM1A ELP2 RAB8A ATOX1 COBL SMC1A AHCY CDV3 ECI2 ACLY BAX CTR9 MSH6 HSPB1 DDAH2 DNMT1 SPTBN1 NSA2 TOP1 SCPEP1 GSTP1 LMNB2 SRPK1 PPIC VRK1 NUP85 WASL PCNP DNPEP RPAP3 CDC5L XRCC6 CUTA NME1 PA2G4 DCTN2 DPP3 SNF8 NAA25 NPM3 RWDD1 KNOP1 EMC8 C1QBP TMA16 TBL3 TGM1 TPM3 VAC14 HSPA9 GTSE1 ZMAT2 MTF2 ESRRB CNBP TPX2 TFAM DDX27 SND1 MYCBP CEBPZ RTRAF ARMC6 NUP54 EIF3A TACC2 BLMH RAB1A VPS4B CEP55 COPG1 STT3A NUP35 CD63 PSRC1 JADE1 DDX10 GRHPR RBM8A PTK7 MTA3 DDI2 CDK1 RCC2 RTN3 HNRNPK EZH2 PARG SF3B1 SNRPD3 PDIA3 ABCF1 RBM10 BPNT1 MIF SF3A2 PPP6R3 RGS11 PYCR2 API5 RPA1 UCHL1 AJUBA PHAX HMOX1 SMARCB1 LETM1 ADPRH CCAR2 ARPC3 TMX1 PLIN3 UTP20 ADRM1 ZW10 RBBP7 CELF1 JMJD6 RRP12 CTSA KAT7 FXR2 CARM1 LARP7 IPO9 DCPS NOC2L UBXN1 ATP5PD DMRT1 COPS8 VTA1 HELLS RPS19BP1 MTX1 PCNA VPS25 DBNL PHF5A PLEC ADNP EEF1G ACSL3 EMG1 TPD52 ANXA2 ILF2 HNRNPF DCAF8 EIF3L CCAR1 CMC2 COA7 PSMD6 PSME3 VASP GPX4 IST1 IDE ACADL TIMM13 PDCD6 CDK7 MAP4 PSMD3 NUMA1 DDX46 RAD50 GNL3 DDX52 DEK KIF2A MAP1S COPB1 SAMM50 RRP1B CUL2 SF3A1 TIMM23 DDX6 IMP3 BAG1 NUDT21 PRDX1 HADHB GPRC5A DERA OSGEP GPX1 PGAM5 AP2A1 CDK12 RAB5C NUB1 PTMA RIF1 MCEE ELOB NOP9 OGT WDR77 HDAC1 PHF6 SPCS2 WDR18 TCEA3 FUS VAPA TRA2A MCM5 HEBP1 APEX1 TRIM24 FAS PPP1R13B MAP1B TOP3B ESF1 NOP53 EIF3M TRIP12 LARP1 ACOT9 ARMC8 UBR4 NSF PHB2 MRTO4 AP2M1 MTA1 MYDGF CD2AP PDIA4 NAA10 DIDO1 PSMG1 FBXO22 EIF3G PCBP2 TACC3 AAR2 TERF1 NPM1 NCBP1 PFDN2 CKAP2 ITPK1 PDS5A WDR46 SPAG1 RPAP1 ELP1 SFR1 EXOC4 ELP3 SGTA CBX3 RCC1 SYK CFDP1 SRSF9 RRS1 RAB10 MYL6 SNRPA MYO1B RPN2 RBM19 UGDH RAP1B FN1 DHX30 TOMM40 CDK9 DNM2 PIN1 BCAT1 DENR PMVK SF3B6 CPNE3 KHSRP CDK2 PDCD5 SAE1 IVNS1ABP PYM1 CPSF7 SRPRB GALK1 NACC1 COPA CLINT1 ASNS SENP3 GFPT2 CKAP5 OAT TPP2 LUZP1 WDR1 CALU AP2B1 EEF1B2 CLPX PSMD1 DPPA2 UMPS TSNAX PRMT1 HTRA1 TMCO1 BZW1 HSPB8 NUP58 NOP58 RTN4 TOP2A EIF3K CSRP2 HYPK RNF17 MYH10 CPNE1 PDCL3 CDC73 OSBP ARPC4 PQBP1 TBCD PMM1 UTP3 FKBP5 RBM34 RPN1 CHD4 RPA2 CSN2 BCAP31 DDX17 MTA2 PHGDH RAB7A NUDT5 RBM15 RAD51 NRDC RBP2 AP1G1 RRP8 APOE MTPN PFDN5 PEF1 AHSA1 IAH1 SMNDC1 VPS35 ECI1 GSTO1 CNOT9 KIF11 SF3B5 ETFB FKBP4 BCAS2 PUF60 AP1B1 MSH2 LUC7L ADH5 DCTD SARNP PSME1 RFC1 HEXA EDC4 MIA2 FKBP3 HMMR DDX3X
